Paper: PMC10871312
Gene lists read by software from the paper's tables and supplementary files (Rummagene). Names were converted to human gene symbols, whatever the organism studied; row order is not kept.

Column: media-2.xlsx-Sheet1-Gene
Genes (1101): A1BG, AADAT, ABCB10, ABCB11, ABCB4, ACER1, ACOT12, ACR, ACRBP, ACRV1, ACSBG2, ACSM1, ACTL6B, ACTL7A, ACTL7B, ACTL9, ACTR3B, ACTRT2, ADAD1, ADAD2, ADAM11, ADAM12, ADAM22, ADAM7, ADAMTS13, ADGRB2, ADGRG3, ADH1A, ADIG, AGMO, AGPAT4, AGXT, AHSG, AIPL1, AJM1, AK5, AKAP3, AKAP4, AKR1B15, AKR1D1, ALOX12B, ALOXE3, ALPI, ALS2, ANKRD13B, ANKRD30A, ANKRD40CL, ANKRD7, ANKS1B, ANO2, APBA2, APH1B, APOA5, APOC4, APOF, AQP10, AQP12A, AQP12B, AQP6, ARMC12, ARNT2, ARR3, ART4, ARVCF, ASAH2, ASB16, ASGR2, ATL1, ATP2B3, ATP4A, ATP4B, ATP6V0D2, ATP6V1G2, ATP6V1G3, ATP8B4, AURKB, AVP, AZU1, BAAT, BANF2, BARX1, BBS7, BCAN, BCAT1, BMP10, BMP5, BMP8A, BMX, BOD1L2, BPI, BPIFA2, BPIFA3, BRDT, BSPH1, BTNL3, BTNL8, C10orf62, C11orf86, C16orf82, C16orf95, C17orf78, C19orf38, C1QTNF4, C1orf21, C1orf56, C20orf141, C20orf144, C2orf42, C3orf85, C4orf54, C5, C5orf58, C8A, C8B, C9, CA7, CABP4, CABP5, CABP7, CABS1, CABYR, CACNA1A, CACNA1F, CACNG4, CACNG7, CALR3, CAMKV, CAPN14, CAPZA3, CASKIN1, CASP14, CATSPERZ, CBLIF, CBLN3, CBY2, CCDC141, CCDC152, CCDC169, CCDC42, CCDC51, CCDC54, CCDC62, CCDC7, CCDC70, CCDC74B, CCHCR1, CCIN, CCL16, CCR9, CCT6B, CD109, CD1B, CD1C, CD1E, CD207, CD226, CD3G, CD72, CD8A, CD96, CDH17, CDHR4, CDK5R1, CDSN, CDX1, CEACAM8, CELA2B, CELA3B, CES5A, CETN1, CFAP184, CFAP70, CFHR1, CFHR2, CFHR3, CFHR4, CFHR5, CFP, CHADL, CHCT1, CHIA, CHRNA1, CHRNA4, CHRND, CHST1, CHST13, CHST4, CHST5, CHST8, CIMIP2A, CIMIP4, CLCA1, CLCN1, CLDN16, CLEC12A, CLEC1B, CLEC2A, CLEC2D, CLEC4D, CLEC4M, CLIP2, CLPB, CLPSL2, CMTM2, CNDP1, CNGB1, CNKSR1, CNTN2, CNTNAP4, COIL, COL13A1, COL6A6, COLEC10, CORIN, CORT, COX6B2, COX7B2, COX8C, CPB2, CPLX4, CPN1, CPN2, CPO, CRB1, CREG2, CRISP2, CRTAM, CRX, CSH2, CSHL1, CSN1S1, CSN2, CST11, CST2, CST5, CT83, CTNND2, CTRC, CTRL, CUZD1, CWC25, CXorf51A, CXorf51B, CYP11B1, CYP11B2, CYP19A1, CYP1A2, CYP2A6, CYP2A7, CYP2B6, CYP2C8, CYP2D6, CYP2U1, CYP3A7, CYP46A1, CYP4F8, CYP8B1, DAZL, DCT, DDTL, DDX20, DDX4, DDX60L, DEFA4, DEFA5, DEFA6, DEFB104A, DEFB105A, DEFB105B, DEFB106A, DEFB107A, DEFB107B, DEFB110, DEFB114, DEFB118, DEFB121, DEFB126, DEFB127, DEFB128, DEFB129, DEFB131A, DEFB131B, DEFB135, DHODH, DKKL1, DLGAP1, DLX3, DMRTB1, DNAH11, DNAJC18, DNAJC5B, DNASE2B, DNTT, DPYSL5, DUSP29, DYDC1, EAF1, EDDM13, EDDM3B, EID3, ELANE, ELAVL3, EMILIN3, ENPP7, EPB42, EREG, ERMN, ERVH48-1, ERVW-1, F12, F13B, F2, F7, F9, FABP12, FABP2, FAM131B, FAM131C, FAM162B, FAM163B, FAM169A, FAM187B, FAM209A, FAM209B, FAM216B, FAM229A, FAM236A, FAM236B, FANCD2OS, FATE1, FBN2, FBXO24, FBXO33, FBXO41, FETUB, FGF17, FGF19, FGF21, FHIP2A, FITM2, FKBP1B, FKBP6, FLG, FMO1, FMR1NB, FNDC11, FNDC8, FNTB, FOLR3, FOXC1, FOXN2, FPR2, FREY1, FRMPD1, FSCN3, FSHB, FTMT, FUT4, FXYD4, FXYD7, GABBR2, GABRA1, GABRA5, GABRA6, GABRD, GAD2, GAGE12B, GAGE12F, GAGE12G, GAGE13, GAGE2A, GALNT9, GAP43, GAPDHS, GARIN1B, GARIN4, GARIN5A, GATA1, GBP7, GCKR, GCM2, GDAP1L1, GFI1, GGACT, GGN, GHRHR, GHRL, GIP, GJC2, GK2, GKN1, GLTPD2, GML, GNAT1, GNAT2, GNGT1, GNGT2, GPA33, GPR32, GPR37L1, GPR88, GRAP2, GRIK2, GRIN1, GRIN2C, GRM3, GRM4, GSDMA, GTF2A1L, GTSF1, GTSF1L, GUCA1A, GUCA1B, GUCA2A, GUCA2B, GUCY2C, GYPA, GYPB, GYS2, GZMB, GZMK, H1-4, H1-7, HAO1, HAPLN1, HAPLN2, HBD, HBG1, HBM, HCN2, HCRT, HDGFL1, HENMT1, HEPACAM, HEPACAM2, HERC5, HGFAC, HLA-DQB2, HMGB4, HMGXB3, HNF4G, HORMAD1, HPCA, HPCAL4, HPX, HRH3, HS3ST6, HSD17B1, HSD17B13, HSD3B1, HSPA1L, HTN1, HTR2C, HTRA4, IAPP, IDI2, IGFALS, IGFN1, IGLON5, IGSF21, IL18RAP, IL37, IMPG1, IMPG2, ING3, INHBC, INHBE, INSL5, IQCF1, IQCF3, IQCF5, IQSEC3, IRAK3, IRGC, ISG20L2, ISM2, ITIH1, ITIH2, ITIH3, ITK, ITLN2, ITPKA, IZUMO2, IZUMO4, JAK3, JAKMIP1, JPH3, JSRP1, KASH5, KCNA1, KCNA7, KCNB1, KCNC1, KCNE2, KCNG1, KCNJ1, KCNJ14, KCNJ5, KCNJ9, KCNK2, KCNK7, KCNN1, KCNQ2, KCNV2, KCTD4, KDM8, KIF2B, KIF3C, KIF5C, KIRREL2, KISS1, KLHL10, KLHL15, KLHL30, KLHL33, KLK2, KLK4, KLKB1, KPRP, KRABD1, KRT25, KRT27, KRT33B, KRT34, KRT35, KRT71, KRT77, KRT79, KRT81, KRT83, KRT85, KRT86, KRTAP1-1, KRTAP1-3, KRTAP1-5, KRTAP11-1, KRTAP2-1, KRTAP2-2, KRTAP3-1, KRTAP3-2, KRTAP3-3, KRTAP4-7, KRTAP8-1, LALBA, LBHD1, LCA5L, LCE1B, LCE1D, LCE1E, LCE1F, LCE2A, LCE2D, LCE3A, LCE5A, LCE6A, LCN12, LCN8, LCT, LDHC, LDLRAD1, LECT2, LEF1, LELP1, LEMD1, LGALS14, LGI1, LGI2, LGI3, LHB, LHX3, LIAT1, LILRA2, LIN28B, LINGO1, LIPC, LIPI, LLGL1, LPA, LPO, LRIT2, LRRC27, LRRK2, LSMEM1, LY75, LYPD4, LYPD8, LYZL2, LYZL4, MAB21L2, MAEL, MAG, MAK, MAP3K10, MARCHF10, MARCHF11, MASP2, MAST3, MBL2, MC2R, MCCD1, MCM2, MDGA1, MEP1A, MEP1B, MEX3D, MFRP, MIOX, MISFA, MKI67, MLN, MMP10, MMP21, MMP24, MMP25, MMP8, MOBP, MOG, MPO, MPP4, MROH7, MS4A10, MS4A12, MS4A14, MS4A3, MSL2, MT4, MTCL2, MTRFR, MUC12, MUC2, MUC5AC, MUCL3, MYADML2, MYBPC3, MYBPH, MYBPHL, MYCBPAP, MYO15A, MYO1A, MYO7B, NACA2, NAP1L2, NAV2, NCAN, NCAPD3, NDST2, NECAB1, NEK2, NEU4, NEUROD2, NFE2, NGB, NIPA1, NIPAL4, NKAIN2, NKX6-2, NLRP3, NMNAT2, NOTUM, NOX1, NOX4, NPFF, NPHS2, NPPB, NPTXR, NPVF, NR1I3, NR2E3, NRIP2, NRL, NRXN1, NSUN4, NSUN6, NTN1, NTSR2, NUP155, NUPR2, NUSAP1, NWD1, NXPE1, OAZ3, ODAM, ODF1, OIT3, OLIG1, OLIG2, OMG, OPALIN, OPN1LW, OSM, OTOP3, OVGP1, OXCT2, OXER1, OXT, OXTR, P3R3URF, PACC1, PADI1, PADI4, PAGE2B, PAPPA, PAPPA2, PAQR5, PAQR6, PATE3, PATE4, PCDH15, PCSK4, PDC, PDCL2, PDE1B, PDE6A, PDE6H, PDHA2, PDILT, PDYN, PFN4, PGA5, PGBDF, PGK2, PGLYRP1, PGLYRP2, PHACTR3, PHF7, PHOSPHO1, PIAS2, PIH1D2, PIK3R5, PITPNM2, PLA2G2D, PLA2G4F, PLAAT2, PLAAT5, PLGLB2, PLPPR4, PMCH, PMP2, PNLIPRP1, PNMA8B, POLR3E, PON1, POU1F1, PPBP, PPEF2, PPFIA4, PPP1R14D, PPP1R2C, PPP3R2, PPY, PRAM1, PRAME, PRB1, PRB2, PRB3, PRB4, PRKAG3, PRKCG, PRM1, PRM2, PRM3, PROC, PROCA1, PROK2, PROZ, PRPH2, PRR18, PRR23D1, PRR27, PRR29, PRR30, PRR35, PRR9, PRRT1, PRRT4, PRSS16, PRSS21, PRSS50, PRSS57, PRTN3, PSD2, PSG1, PSG11, PSG2, PSG3, PSG5, PSG9, PSORS1C1, PSORS1C2, PSTPIP1, PTCRA, PTF1A, PTPN5, PYY, PZP, RAB41, RAB44, RAB7B, RABGGTA, RAET1L, RAG1, RALYL, RASA4B, RASGRF1, RAX2, RBP2, RBP3, RBPJL, RCVRN, RDH16, RDH8, RELN, REN, RETNLB, RFLNA, RFLNB, RGL4, RGS22, RGS9, RHAG, RHO, RIMS1, RIMS3, RIT2, RLBP1, RNASE12, RNASE13, RNASE2, RNASE3, RNASE8, RNASE9, RNF112, RNF151, RNF227, RNF24, RNF32, RNFT1, RORB, RP1, RPL10L, RPL39L, RRH, RRM2, RS1, RTKN2, RTN4R, RTP3, RYR2, S100A3, S100G, S1PR4, SAA4, SAG, SAMD14, SAMD7, SCGB3A2, SCN2A, SCP2D1, SCRT1, SEPTIN12, SERPINA10, SERPINA11, SERPINA2, SERPINA7, SERPINA9, SERPINB10, SERPINC1, SERPINI2, SFTPA1, SFTPD, SH2D1A, SH3TC1, SHBG, SHCBP1L, SHISA8, SHTN1, SI, SIGLEC6, SIRPD, SIT1, SLAMF1, SLAMF6, SLC10A1, SLC10A2, SLC12A1, SLC12A3, SLC13A1, SLC17A2, SLC22A1, SLC22A10, SLC22A12, SLC22A2, SLC22A6, SLC24A1, SLC25A47, SLC26A4, SLC2A14, SLC30A2, SLC30A8, SLC34A1, SLC35G1, SLC38A4, SLC38A9, SLC39A12, SLC39A4, SLC5A11, SLC5A2, SLC6A11, SLC6A16, SLC6A3, SLC6A7, SLC8A2, SLC9A4, SLCO1A2, SLCO1B1, SLCO1B3, SLFNL1, SMCP, SMIM47, SMKR1, SMLR1, SMR3A, SNPH, SNTN, SOFU1, SOX30, SOX8, SPACA4, SPACA7, SPACDR, SPAG11A, SPAG11B, SPANXB1, SPATA16, SPATA19, SPATA22, SPATA3, SPATA33, SPATA4, SPATA7, SPEM1, SPEM2, SPEM3, SPESP1, SPINT4, SPMIP4, SPMIP5, SPMIP9, SPP2, SPRR4, SPRR5, SPTA1, SRCIN1, SRGAP2B, STAB2, STAG3, STATH, STK31, STK35, STX1B, SULT1C3, SULT4A1, SYCE1, SYCE3, SYCP2L, SYCP3, SYN2, SYNDIG1L, SYNGR3, SYNGR4, SYNJ2, TAFA5, TCP10L, TCP11, TDO2, TDRD10, TECPR1, TEDDM1, TEKTIP1, TESMIN, TEX101, TEX11, TEX29, TEX35, TEX38, TEX44, TEX46, TEX51, TEX53, TEX54, TEX55, TG, TGFBR3L, TGM4, THEM5, TINAG, TKTL1, TKTL2, TLCD5, TM4SF20, TMC3, TMCO2, TMCO5A, TMEM150B, TMEM151A, TMEM151B, TMEM174, TMEM191B, TMEM225B, TMEM237, TMEM239, TMEM240, TMEM244, TMEM253, TMEM270, TMEM278, TMEM31, TMEM52B, TMIGD1, TMIGD3, TMOD2, TMPRSS15, TMPRSS6, TNNI3, TNNI3K, TNP1, TOX, TPD52L3, TPPP, TPPP2, TPTE, TRAT1, TREH, TRPM3, TRPS1, TRPV4, TSACC, TSGA10, TSHB, TSKS, TSPAN16, TSSK1B, TSSK2, TSSK6, TTC29, TTC36, TTC9, TTC9B, TTPA, TTYH2, TUBA3C, TULP1, TXNDC2, UBL4B, UBQLN3, UGT1A3, UGT1A4, UGT1A7, UGT2B10, UGT2B11, UGT2B28, UGT2B4, UHRF1, UMOD, UNC13C, UNC5A, UPK2, UROC1, VCX3A, VCY, VCY1B, VSX2, VXN, WDR53, WFDC10A, WFDC11, WFDC13, WFDC5, WFDC8, WFDC9, WSCD2, XAGE1B, XAGE2, XAGE3, XYLT2, YBX2, ZC3HAV1, ZFYVE28, ZIC1, ZIC2, ZIC4, ZNF394, ZNF475, ZNF595, ZNF683, ZNF761, ZNF800, ZNRF4, ZPBP, ZPBP2, ZWILCH

Column: media-3.xlsx-Sheet1-Gene
Genes (143): ABCB11, ABCB4, ADAM12, ADAM22, ADGRB2, ADGRG3, ANO2, AQP10, ASAH2, ATP2B3, ATP4A, ATP4B, ATP8B4, C16orf95, C9, CABP7, CACNA1A, CACNG4, CACNG7, CCR9, CD1B, CD1C, CD226, CD3G, CD8A, CDH17, CHRNA1, CHRNA4, CHRND, CLCN1, CLDN16, CLEC12A, CLEC2A, CLEC2D, CLEC4D, CLEC4M, CNTNAP4, COL13A1, CORIN, CRB1, CRTAM, CT83, ENPP7, EREG, ERVW-1, FPR2, GABBR2, GABRA1, GABRA5, GABRD, GHRHR, GJC2, GPR37L1, GPR88, GRIK2, GRIN1, GRIN2C, GRM3, GRM4, GSDMA, GUCY2C, GYPA, HCN2, HLA-DQB2, HRH3, HTR2C, IL18RAP, JPH3, KCNA1, KCNB1, KCNC1, KCNE2, KCNG1, KCNJ1, KCNK2, KCNQ2, KCNV2, KIRREL2, LCT, LILRA2, LINGO1, MAG, MC2R, MEP1B, MFRP, MOG, MUCL3, NIPA1, NIPAL4, NOX1, NOX4, NRXN1, NTSR2, OTOP3, OXER1, OXTR, P3R3URF, PACC1, PAQR5, PAQR6, PCDH15, PRRT1, S1PR4, SCN2A, SI, SIGLEC6, SIT1, SLAMF1, SLAMF6, SLC10A1, SLC12A1, SLC12A3, SLC13A1, SLC22A1, SLC22A12, SLC22A2, SLC22A6, SLC24A1, SLC26A4, SLC30A2, SLC30A8, SLC34A1, SLC35G1, SLC38A4, SLC39A4, SLC5A11, SLC5A2, SLC6A3, SLC6A7, SLCO1A2, SLCO1B1, SLCO1B3, STAB2, TMEM174, TMEM240, TMIGD1, TMPRSS6, TRAT1, TRPM3, TRPV4, TTYH2, UNC5A, UPK2
